Paper: PMC9156668
Gene lists read by software from the paper's tables and supplementary files (Rummagene). Names were converted to human gene symbols, whatever the organism studied; row order is not kept.

Column: 41598_2022_12919_MOESM4_ESM.docx-0-Genes
Caption: from previous resports17,58 or designed using NCBI Primer Blast are listed in Supplementary Table **S3**  Supplementary Table S3
Genes (22): SMARCD1, SOX2, NANOG, LIN28A, RUNX2, UBC, FOXA2, POU5F1, SMARCC2, CXCR4, SOX9, KLF4, TERT, PAX6, SOX17, PPARG, LPL, SMARCA2, BGLAP, SMARCC1, SMARCA4, ACAN
